Gene lists read by software from the paper's tables and supplementary files (Rummagene). Names were converted to human gene symbols, whatever the organism studied; row order is not kept.

Genes (88): ZFP36, SIN3B, SMARCE1, CCND1, RUVBL2, SRSF2, HEXIM1, E2F4, HIF1A, TAF1, RUVBL1, RRP1B, PTTG1, PML, CUX1, CREB1, CDKN2A, YAP1, WT1, TP53, KLF3, NFKBIA, SP1, BRCA1, RB1, ZNF281, HINFP, MTPN, TAL1, THOC1, KDM5B, SMARCB1, MYCBP, TCF4, PAX3, UXT, FOXO1, TCF3, E2F2, CEBPB, HSF1, MAX, MED6, ZFHX3, E2F6, FBXW7, TOB1, TBP, VHL, MYBL2, MED1, RBL1, HSF2, CCNE1, SP100, FOXO3, E2F5, MYCN, TBX2, NFYA, FLI1, NCOA3, HDAC1, TRRAP, MYC, SNAI1, E2F8, MEF2D, E2F3, HNF4A, TLX1, E2F1, AJUBA, TEAD2, FOXM1, ATF6, TFDP2, CBX4, MITF, CBX3, NUPR1, KDM4A, E2F7, MXI1, TFDP1, TP63, GATA1, NFYB
Column: JAH3-7-e010378-s006.xlsx-RNAseq_cluster_1_upstream-Upstream_regulator
Caption: at the MassIVE repository.28 All other omics data are available in Appendices S1 through **S5**  Appendix S5. Fuzzy clustering (transcripts, proteins, and metabolites in each cluster) and upstream regulator analysis (Ingenuity pathway analysis; Qiagen)  Click here for additional data file

Genes (10): SIN3A, SP6, PKNOX1, MEF2C, PAX3, SOX5, IRX1, TWIST1, TBX5, TP53
Column: JAH3-7-e010378-s006.xlsx-RNAseq_cluster_2_upstream-Upstream_regulator

Genes (84): FOXA2, STAT1, NRF1, RUNX1, NFKBIA, TP53, KDM5A, TCL1A, ARNT2, ID3, CREM, NFKB1, HDAC5, SATB1, ATN1, STAT5B, CREB1, ZBTB17, SIRT1, CCAR1, PITX2, MECP2, SOX4, HDAC4, ZNF91, FOXO1, IRF1, EPAS1, MYC, POU2F1, MYOCD, NFE2L2, HNF4A, RELA, HIF1A, SRF, BRCA1, IRF3, IRF5, CEBPA, TFAP2A, KAT2B, IRF8, MEF2C, SREBF1, RB1, SP3, MED30, TBX5, PPARGC1A, STAT6, PPARGC1B, STAT4, ATF4, ECSIT, MSC, CLOCK, MEF2A, MYOD1, CEBPB, IRF9, MRTFB, ID2, HOXA10, REL, IRF7, MEF2D, MTPN, NOTCH1, PIAS3, PML, PDX1, HTT, TRIM24, CREBBP, EP300, CNOT7, ETS2, SP1, MRTFA, MAFG, STAT3, TP73, ELK4
Column: JAH3-7-e010378-s006.xlsx-RNAseq_cluster_3_upstream-Upstream_regulator

Genes (30): HTT, MAX, HOXD10, MYCN, FOS, KMT2D, WT1, TP53, CREB1, ONECUT1, CCND1, SOX4, HOXA9, FOXO4, ING1, GATA1, RUNX2, GTF2H4, SREBF2, MNT, MYC, CERS4, MYCBP, PSMD10, ERG, MDM2, SNAI1, H2AX, SREBF1, NUPR1
Column: JAH3-7-e010378-s006.xlsx-RNAseq_cluster_4_upstream-Upstream_regulator

Genes (76): SATB1, HAND1, TP53, MSGN1, NOTCH1, POU2F2, TCF7L2, HMGA1, EGR2, ELF2, TWIST1, MESP1, XBP1, KLF15, CREB3L1, NKX2-3, MED14, EOMES, PAX7, ATF6, CEBPD, HTT, SOX17, ZBTB16, SMARCB1, SNAI1, HIF1A, HNF1B, KLF11, MITF, NFYA, ID2, MYB, STAT3, AIP, FOS, NOTCH4, FOXO1, CTNNB1, FOXO4, FBXW7, PROX1, EPAS1, SREBF1, ID3, TCF3, TP73, IRF4, TFEC, SPIB, NFKBIA, MAML1, KLF2, HLX, RUNX1, EZH2, FOXC2, EP300, SMARCA4, SOX11, ETS1, CREBBP, HDAC3, SP1, GPS2, IKZF1, FOXO3, KLF1, USF1, NOTCH3, FOXC1, ATF6B, ERG, GLIS2, STAT6, TLE4
Column: JAH3-7-e010378-s006.xlsx-RNAseq_cluster_5_upstream-Upstream_regulator

Genes (25): RAD21, NFIA, SOX4, RRP1B, CTCF, SIX5, VSX2, JUN, MYCN, POU3F2, SMAD7, HEY2, MEF2C, EP300, MESP1, CTNNB1, STAT4, KMT2D, EZH2, MYOD1, NKX2-5, HIF1A, CREBZF, CITED1, ZFP57
Column: JAH3-7-e010378-s006.xlsx-RNAseq_cluster_6_upstream-Upstream_regulator

Genes (107): IRF8, EGR1, JUN, RCOR1, MYOD1, NFKB2, SMARCA4, MYT1, STAT1, MEF2C, ATF3, FOXF1, FOXO3, BRD7, KLF6, RELB, SIRT1, EED, TP53, ZBTB16, SQSTM1, RELA, CREBBP, STAT4, MEF2A, PPARGC1A, ID2, TFAP2A, STAT6, MYC, BCL6, HOXC6, CREB1, HDAC5, ELK1, TP73, NPM1, IRF7, PRDM1, NFKBIA, NKX2-1, IFI16, PAX3, XBP1, NKX3-1, WT1, ATF4, DEK, PDX1, NKX2-3, TCF7L2, TP63, SOX10, GLI1, ASXL1, HIF1A, SMAD7, ARNT2, PIAS4, HDAC1, NFIX, SIM1, HNRNPK, SPI1, TAF4, IRF1, BCOR, ERG, HDAC3, KLF3, IRF2, STAT3, STAT5A, PIAS1, MECOM, SP1, EP300, SMAD5, BRCA1, NFKB1, ATF2, NFATC2, EBF1, HMGA1, TFEB, TBL1XR1, FOXO1, NOTCH1, ATIC, STAT5B, HIRA, KLF2, IRF3, ID3, HMGB1, CTBP2, STAT2, NFATC4, JUND, SMAD3, TRIM24, FOS, HTT, IRF4, SMAD4, SMAD1, NLRC5
Column: JAH3-7-e010378-s006.xlsx-RNAseq_cluster_7_upstream-Upstream_regulator

Genes (27): HSF1, AFF4, CCND1, HSF2, BRCA1, DNAJB6, KDM5B, RRP1B, E2F1, MYC, SRSF2, HTT, XBP1, NCOA6, E2F4, GATA1, NFE2L2, ZNF143, YY1, HNF4A, FLI1, SIRT1, KLF5, NFE2L1, MYCN, FOXO3, TP53
Column: JAH3-7-e010378-s006.xlsx-proteomics_cluster_1_upstream-Upstream_regulator

Genes (42): NFKBIA, TBX5, MEF2C, KDM5A, PPARGC1B, MYOCD, KDM5B, E4F1, MEF2B, RB1, KAT5, GATA6, HNF4A, MYOD1, HTT, NFIX, TEAD1, SRSF2, KLF15, PDX1, MED30, SREBF1, ZNF746, EID1, MECP2, PPARGC1A, HDAC5, STAT5B, GATA5, TEAD4, NOTCH1, TFAM, TEAD3, HAND2, PIAS3, MEF2A, BARX2, TP53, MYC, NRF1, FOXO1, SRF
Column: JAH3-7-e010378-s006.xlsx-proteomics_cluster_2_upstream-Upstream_regulator

Genes (59): ZFHX3, MED13, ALX4, FOXF2, KLF5, RRP1B, GATA1, HOXA4, TEAD1, CREB3, WT1, SOX4, MEF2D, TFAM, JUN, PPP1R13L, ATF4, HTT, NFKBIA, HSF2, MYCN, FOS, HDAC2, TBP, RUVBL2, MYOD1, MYC, MAX, E2F1, NCOA3, NKX2-8, PML, SRF, TBX5, ARNT, HIF1A, PAX3, SPZ1, TP53, HDAC4, HDAC5, MEF2C, HSF1, EPAS1, ATF1, MYOCD, DNMT3L, FOXM1, HEY2, TRRAP, KDM5A, SNAI1, ASB9, KLF3, SP2, ATN1, HNF4A, YY1, RB1
Column: JAH3-7-e010378-s006.xlsx-proteomics_cluster_4_upstream-Upstream_regulator

Genes (46): PRDM16, MEF2C, NRF1, FOXA1, MRTFA, HAND2, CALR, LPXN, PPARGC1B, KLF15, FOXF2, NFATC4, ZFHX3, KLF11, RB1, TFAM, NOTCH4, NOTCH3, ARNT, PITX2, STAT5B, SREBF1, SERTAD2, FOXO1, NCOR2, GATA6, SRF, FOXA2, MED30, NRIP1, HEY1, PPARGC1A, HNF4A, NOTCH2, KDM5A, PIAS1, TP53, HTT, VHL, MYOCD, HDAC5, HEY2, TEAD1, TBX5, ASXL1, HEYL
Column: JAH3-7-e010378-s006.xlsx-proteomics_cluster_5_upstream-Upstream_regulator

Genes (29): FOXC2, ERG, GLIS2, NFE2L2, KLF3, MXI1, TP53, USF1, MYCN, SRF, NFE2L1, SIM1, MYC, PAX3, XBP1, HNF4A, ARNT2, WT1, FOS, SRSF2, DNAJB6, HEXIM1, ATF6, JUN, E2F1, TFAP2A, SF1, PML, FOXD2
Column: JAH3-7-e010378-s006.xlsx-proteomics_cluster_6_upstream-Upstream_regulator

Genes (17): TP53, MYC, HTT, NFE2L1, WT1, NFYB, MXD1, HNF4A, NFYC, MYCN, E2F1, XBP1, RRP1B, ZFHX3, ATXN1, NFE2L2, ONECUT1
Column: JAH3-7-e010378-s006.xlsx-proteomics_cluster_7_upstream-Upstream_regulator

Paper: PMC6474944
